Source: Rummagene, which extracts columns of genes from supplementary tables. Genes are given as human symbols even where the study used another organism, and not in the table's order.

Genes (13): CD19, ANPEP, CR1, CD14, ITGB2, MME, FUT4, CD40, CR2, DPP4, PECAM1, SPN, CD33
Column: v1.xml-Table_1-Participant

Paper: PMC7198360
